Paper: PMC9977998 (part 1 of 3)
Source: Rummagene, which extracts columns of genes from supplementary tables. Genes are given as human symbols even where the study used another organism, and not in the table's order.

Column: Table_2.xlsx-P_USvA_1_3-Gene
Caption: Bicellular_THP-1  Click here for additional data file
Genes (310): ABI1, ACBD5, ACIN1, ACTN1, ACTN4, ADGRL2, AGT, AHCY, AK1, AK2, AKAP8, AKR1C1, ALKBH5, ANLN, ANXA1, ANXA11, ANXA6, AP5Z1, APBB1IP, APOBR, APOL2, APOOL, APPL1, ARF4, ARFGEF1, ARHGDIB, ARID2, ASS1, ATP5PO, ATRN, AURKA, AZU1, BLVRA, BOD1L1, BPNT1, C3, CAMK2G, CAPN1, CAPZB, CAT, CBL, CBLB, CCDC51, CCDC6, CCM2, CCPG1, CCZ1, CD70, CDC42EP4, CEBPB, CERS2, CHD1, CHD9, CHORDC1, CKAP4, CLIC6, COG2, CSK, CTNND1, CTSS, DCP1A, DDX10, DEF6, DIABLO, DNAJA1, DNAJA4, DNAJC3, ECI2, ECSIT, EIF2AK2, EIF2B1, EIF2S3, EIF3A, EIF4A3, EIF4B, EIF5, EMILIN2, ENG, ETHE1, EXOSC10, FGD3, FLI1, FSCN1, FTH1, FTL, G3BP1, GBP2, GBP4, GCLM, GCN1, GLS, GMFG, GNAI2, GPATCH2, GPR183, GPS1, GPX4, GRN, GRPEL1, GSE1, GSR, GSTM2, GTF2F2, GTPBP1, HAGH, HDAC1, HEXB, HNRNPL, HSF1, HSP90AB1, HSPA4, HSPA5, HSPA8, HSPB1, HVCN1, HYCC1, HYOU1, ICAM1, IFI16, IFIT1, IFIT2, IFIT3, IFIT5, IGF2R, IL4I1, INPP5D, INTS3, IRF2BP2, ISG15, ITGB1, KANK2, KCNAB2, KYNU, LACTB, LAIR1, LAP3, LARP7, LETM1, LGALS3, LPCAT2, LRCH1, MACF1, MAN1B1, MAN2A1, MARCHF5, MARS1, MBNL1, MCL1, ME1, MMP14, MPG, MRPL14, MRPL49, MRPS7, MTHFD1L, MTHFD2, MX1, MYH9, MYO1F, NACA, NAMPT, NAPA, NCKAP1L, NCOA5, NFATC1, NFKB1, NFKB2, NISCH, NRBP1, NRDC, NSRP1, NUCB1, NUP205, NUP37, OPTN, OSBPL3, OSBPL8, PAFAH1B1, PAK1IP1, PARVG, PBXIP1, PCYOX1, PDCD11, PEF1, PGD, PHF3, PIK3AP1, PIR, PLA2G15, PLEC, PLEK, PLIN3, PML, POLDIP3, POMP, POR, PPA1, PPIF, PPM1A, PPP1R9B, PRDX1, PREP, PSMA5, PSMA6, PSMB3, PSMB9, PSMD7, PSME1, PSME2, PTPN1, PTPN22, PYGL, RAB11FIP1, RAB20, RAB2A, RAB31, RAB8B, RAD21, RASSF2, RBM4, RBM4B, RCN1, RING1, RNF25, RNGTT, RPLP1, RPLP2, RPS20, RPS27A, RPS5, RPSA, RREB1, RRP1B, RXRB, S100A10, S100A9, SAMD9L, SDCBP, SLFN11, SMARCA2, SMARCE1, SMG5, SNRNP40, SOD2, SQSTM1, SRSF1, SSR4, STAT1, STAT3, STIM1, STK3, STK4, STRN, STX11, STXBP2, SYF2, TALDO1, TAOK3, TAP1, TAP2, TAPBP, TBL2, TERF2, TFG, THRAP3, TIFA, TIMM9, TKFC, TM9SF2, TMBIM6, TMED9, TNFAIP2, TNRC6B, TOMM70, TRAFD1, TRERF1, TRIM21, TRIM25, TRIM41, TRIR, TRMT10C, TTC1, TTC9C, TUBB, TUBG1, TWF2, TXLNA, TXN, TXNIP, UBE2L6, UBR4, UBTF, UBXN4, UGDH, UNC13D, VAT1, VCL, VDAC3, VPS11, WARS1, XPNPEP3, XRN1, YME1L1, ZC3HAV1, ZHX2, ZNF384, ZNF512, ZNF598, ZNF644, ZNF687

Column: Table_2.xlsx-Diff_USvA_1-Gene
Caption: Bicellular_THP-1  Click here for additional data file
Genes (47): AKR1C1, C3, CD70, CEBPB, CHD1, CHD9, CTSS, EIF2AK2, GBP2, GBP4, GPATCH2, IFIT5, IL4I1, ISG15, KYNU, LACTB, LAP3, MCL1, MTHFD2, MX1, NAMPT, NFKB2, PDCD11, PML, PSME2, RAB20, RPLP1, RPSA, SAMD9L, SOD2, SQSTM1, STAT1, STAT3, STK3, STRN, STX11, TAP1, TAP2, TAPBP, TIFA, TNFAIP2, TRIM21, TRIM25, UBE2L6, WARS1, ZC3HAV1, ZNF687

Column: Table_2.xlsx-Diff_USvA_1_highconfident-Gene
Caption: Bicellular_THP-1  Click here for additional data file
Genes (37): AKR1C1, CEBPB, CHD1, CHD9, GBP2, GBP4, GPATCH2, IFIT5, ISG15, KYNU, LACTB, LAP3, MCL1, MTHFD2, MX1, NAMPT, NFKB2, PDCD11, PSME2, RAB20, RPLP1, SAMD9L, STAT1, STAT3, STK3, STRN, STX11, TAP1, TAP2, TAPBP, TIFA, TNFAIP2, TRIM21, TRIM25, UBE2L6, ZC3HAV1, ZNF687

Column: Table_2.xlsx-Diff_USvA_-1-Gene
Caption: Bicellular_THP-1  Click here for additional data file
Genes (18): ABI1, ALKBH5, APOBR, CCM2, CDC42EP4, CLIC6, ECSIT, EIF4B, FGD3, GPR183, GSTM2, HVCN1, MMP14, RXRB, S100A10, TRERF1, VPS11, ZNF512

Column: Table_2.xlsx-P_USvI_1_3-Gene
Caption: Bicellular_THP-1  Click here for additional data file
Genes (128): ABI1, ALG13, ANXA2, ARL8B, ARRB1, ASNS, ATAD3A, ATF7, ATOX1, AZGP1, BRAT1, BYSL, CCNT1, CDC73, CHD9, CHORDC1, CHP1, CLPB, CNOT1, COA6, COLGALT1, COPG2, COX5A, COX6B1, CS, CUL5, CYCS, DBN1, DCAF13, DCAF5, DCPS, DERA, DFFA, DIRAS1, DNAJC8, ECI1, EEF1D, ESD, FADD, FADS2, FKBP4, FKBP8, FLOT1, FOXP4, GMPPB, GMPS, GOT2, GPKOW, GRPEL1, GSPT1, GSTM2, H1-2, HACD3, HERC4, HNRNPL, HP1BP3, HSPA4, IRF4, LPCAT1, LRIF1, LRPPRC, LSM1, LUC7L2, LYN, MAZ, MBD3, MEFV, MYD88, N4BP1, NCK1, NECAP2, NIT1, NME1, NUP188, NUP205, NUSAP1, PCNA, PGM1, PIK3AP1, PITRM1, PREPL, PRSS2, PSMD3, PTPN22, RAB20, RAB31, RASAL3, RBM25, RBPJ, RCHY1, RIC8A, RNPEP, RO60, RP2, RPL7, RPL7A, RPS14, RRP1B, RTRAF, SAMD9L, SBDS, SBNO1, SEC11A, SEC24D, SF3B5, SLC75A1, SP110, SREK1, SUGP2, TBL2, TIMM50, TLN2, TMED7-TICAM2, TNRC6B, TOMM20, TOMM34, TRIM26, TUBG1, TXNDC17, UBQLN1, XRCC5, ZBTB35, ZC3H15, ZFX, ZHX2, ZNF106, ZNF598, ZNF787

Column: Table_2.xlsx-Diff_USvI_-1-Gene
Caption: Bicellular_THP-1  Click here for additional data file
Genes (5): ATF7, COA6, GSTM2, RCHY1, TLN2

Column: Table_4.xlsx-P_USvA_1_3-Gene
Caption: Monocellular_THP-1  Click here for additional data file
Genes (170): ABR, ABRACL, ACTN4, AP1S2, ARF1, ARGLU1, ARPC3, ATP2A2, ATP5PB, ATXN2L, BRK1, BROX, BYSL, C1orf50, CASP1, CASP14, CBX4, CBX8, CCDC59, CDC26, CDC37, CHID1, CHMP1A, CIP2A, CKAP2, CLU, CORO1A, CPT2, CREBBP, CTBP2, DAZAP1, DDX17, DDX39A, DLAT, DTYMK, EDC3, EHD1, EIF1B, EIF3E, EIF4A2, EIF4B, EIF5A2, EMC4, EMILIN2, ENY2, ESYT1, FARSB, FASTKD2, FBL, FBXO30, FDFT1, FH, GAPDH, GCLM, GLYR1, GON4L, GSKIP, GTF3C1, HBA2, HLA-B, HNRNPH2, HPRT1, HSD17B4, HSPD1, ITGB2, ITIH2, KIF11, KRT19, LACTB, LAMTOR2, LARP4, LENG8, LGALS3, LMNB1, LSM14A, MAN2A1, MBOAT7, MEAF6, MEF2D, MESD, MFN2, MGRN1, MKRN2, MORC3, MRE11, MSRA, MSTO1, MTHFD1L, NAA50, NCAPD2, NCOA5, NDUFB10, NEK9, NINL, NLRP2, NSDHL, NUDT19, NUDT4B, NUMA1, PARVG, PCNT, PDCD4, PDIA3, PDIA6, PDS5B, PITRM1, PLIN2, PPL, PREP, PRPS2, PSMB7, PSMC3, PSMC6, PSMD2, RBM17, RFC2, RNASE2, RNF2, RNF20, RPL14, RPS13, RPS25, RPS6KA3, RSL24D1, RTF1, S100A10, S100A6, S100A9, S100P, SBSN, SCN1A, SEH1L, SEPTIN2, SERPINH1, SF3A3, SH3BGRL3, SLC1A4, SLC25A24, SLC25A6, SLC7A5, SLK, SNRPE, SNX3, STAU2, STXBP2, SUCLG2, SYNRG, TALDO1, TBL1X, TIMM8B, TLK2, TM9SF3, TMCO1, TPM4, TSLIG2, TUBB, TUBGCP2, TWF2, TXNDC5, UBE2S, UBQLN4, UBXN4, UGDH, UQCRC1, USP10, VDAC1, VPS37B, WASF2, WBP11, ZNF638

Column: Table_4.xlsx-Diff_USvA_1-Gene
Caption: Monocellular_THP-1  Click here for additional data file
Genes (12): ATP5PB, EMILIN2, GTF3C1, HLA-B, ITIH2, NEK9, NSDHL, PDCD4, RFC2, RPS13, S100A6, TMCO1

Column: Table_4.xlsx-P_USvI_1_3-Gene
Caption: Monocellular_THP-1  Click here for additional data file
Genes (113): ABRACL, ACIN1, AFP, AGFG1, ANP32A, ARHGDIB, ARID4B, ARPC3, ATP5F1C, ATP5PF, ATP6V1G1, BROX, BTF3, BYSL, CCNK, CCT8, CEP350, CHD2, CHPF2, CKAP2, CKAP5, CNN3, CNOT1, COXFA4, CREBBP, CUX1, DBN1, DCUN1D1, DDX19A, DIS3L2, EBNA1BP2, EED, EIF4A3, ERP44, ETF1, EXOSC9, FGD3, GBF1, GDAP2, GNAI3, GON4L, GPALPP1, GPS1, GTPBP4, HDAC5, HMGB1, HPCAL1, HSPA1B, HSPD1, IDH3A, IFIT3, JUN, JUND, KIF11, KPNA4, LOC102724594, LPL, MAD1L1, MEF2D, MORC3, MORF4L1, MRE11, MSTO1, MTHFD1, MYO9B, NAPG, NDUFAF4, NDUFS8, NEK9, NFS1, NIFK, NUP50, OAT, OBI1, PABPN1, PCID2, PHIP, POLDIP3, POLR2A, PPM1A, PPP2R1A, PREPL, PSMC5, RBM27, RCN1, RNF20, RPL23A, RPSA, RPTOR, RTCB, S100A6, SF3A2, SFSWAP, SH3GLB1, SLC16A1, SMAP1, SMC4, SNRNP70, STMN1, STRN3, STX7, TMEM214, TNFAIP2, TRIM21, TUBB3, TXNDC12, UBE2S, USP10, VAMP2, VDAC3, VRK1, VTA1, WAC

Column: Table_4.xlsx-Diff_USvI_1-Gene
Caption: Monocellular_THP-1  Click here for additional data file
Genes (6): ABRACL, CKAP2, GPS1, NDUFS8, RPTOR, STRN3

Column: fimmu-14-1091837.nxml--Gene
Caption: Synthesis Kit (Roche). cDNA was analyzed by qPCR (Meridian Bioscience™) using primers shown in **Table 1**  Primer sequences used for RT-qPCR (synthesized by Eurofins Genomics)GAPDHIL1βCXCL10Rps9IL12AIL15IL18
Genes (5): CXCL10, GAPDH, IL12A, IL15, IL18

Column: Table_1.xlsx-MAIT_translatome-Gene
Caption: Bicellular_MAIT  Click here for additional data file
Genes (2233): AAK1, AAMP, AARS1, AASDHPPT, AATF, ABCB1, ABCD3, ABCE1, ABCF1, ABCF2, ABCF3, ABHD10, ABHD12, ABHD14B, ABHD16A, ABI1, ABRAXAS2, ABT1, ACAD9, ACADVL, ACAP2, ACBD3, ACIN1, ACLY, ACO2, ACP1, ACSF2, ACSL1, ACTL6A, ACTN4, ACTR2, ACTR3, ADAM10, ADAM17, ADD1, ADGRE5, ADI1, ADO, ADPGK, ADRM1, ADSS2, AFF4, AGFG1, AGL, AGO2, AGPS, AHCY, AHCYL1, AHNAK, AHSA1, AIFM1, AIMP1, AK2, AK3, AKAP13, AKAP17A, AKAP8, AKAP8L, AKAP9, AKR1A1, AKR1B1, AKR1C1, AKT1, AKT2, ALB, ALDH18A1, ALDH9A1, ALDOA, ALDOC, ALG2, ALYREF, AMY1C, ANAPC7, ANKFY1, ANKHD1, ANKLE2, ANKRD10, ANKRD17, ANP32A, ANP32B, ANP32E, ANXA1, ANXA11, ANXA2, ANXA4, ANXA5, ANXA6, ANXA7, AP1G1, AP1M1, AP2B1, AP2M1, AP3M1, APBB1IP, APEX1, API5, APLP2, APMAP, APOBEC3G, APOL2, APOL3, APOOL, APP, APPL1, APRT, AQR, ARCN1, ARF4, ARF5, ARF6, ARFGAP2, ARFGAP3, ARFGEF2, ARFIP1, ARG1, ARHGAP1, ARHGAP15, ARHGAP17, ARHGAP25, ARHGDIA, ARHGDIB, ARHGEF1, ARHGEF11, ARHGEF6, ARID1A, ARID2, ARID3A, ARID4B, ARIH1, ARL1, ARL6IP4, ARL6IP5, ARL8B, ARMCX3, ARNT, ARPC1B, ARPC2, ARPC3, ARPC4, ARPC5, ARPC5L, ASAH1, ASF1A, ASMTL, ASNS, ATAD1, ATAD2, ATF6B, ATG101, ATG3, ATG7, ATG9A, ATIC, ATP1A1, ATP1B3, ATP2A2, ATP2B4, ATP5F1A, ATP5F1C, ATP5MK, ATP5PB, ATP5PD, ATP5PO, ATP6V1A, ATP6V1C1, ATP6V1D, ATP6V1E1, ATP6V1F, ATP6V1H, ATRN, ATRX, ATXN10, ATXN2L, AZGP1, BABAM2, BACH1, BACH2, BAG3, BAG5, BAG6, BAIAP2, BANF1, BAX, BAZ1A, BAZ1B, BAZ2A, BCAP31, BCAS2, BCAS3, BCL2L11, BCL9L, BCLAF1, BID, BIN2, BIRC6, BLVRA, BMS1, BOD1L1, BRAT1, BRD3, BRD4, BRIX1, BROX, BSG, BST2, BTF3L4, BUB3, BUD31, BYSL, BZW1, C11orf58, C1QBP, C1orf50, C3, C3orf38, C9orf78, CA2, CAAP1, CAB39, CACUL1, CACYBP, CALCOCO2, CALM2, CALR, CALU, CAMK2D, CAND1, CANT1, CANX, CAP1, CAPG, CAPN2, CAPNS1, CAPRIN1, CAPZA1, CAPZA2, CAPZB, CARS1, CASP10, CASP14, CASP8, CAT, CBFB, CBL, CBLB, CBLL1, CBR1, CBX3, CBX4, CBX5, CBX8, CCAR1, CCAR2, CCDC124, CCDC22, CCDC6, CCDC93, CCL5, CCNB1, CCNDBP1, CCT2, CCT3, CCT4, CCT6A, CCT7, CCT8, CCZ1, CD2, CD2BP2, CD3D, CD44, CD48, CD5, CD58, CD6, CD69, CD70, CD99, CDC20, CDC37, CDC42, CDC73, CDK1, CDK13, CDK17, CDK2, CDK4, CDK5RAP3, CDK9, CDKN1B, CDKN2AIP, CDKN2C, CDV3, CEBPB, CELF2, CENPE, CENPF, CEP170, CEP97, CERT1, CFL1, CGAS, CGGBP1, CHAMP1, CHCHD2, CHD2, CHD4, CHD6, CHD8, CHID1, CHMP2A, CHMP2B, CHMP4A, CHMP4B, CHMP5, CHORDC1, CHTOP, CIRBP, CKAP2, CKAP4, CKAP5, CKB, CLASP1, CLASP2, CLEC11A, CLEC2B, CLIC1, CLIC4, CLINT1, CLPTM1, CLPX, CLTA, CLU, CMAS, CMPK1, CNBP, CNDP2, CNKSR3, CNN2, CNOT1, CNOT3, CNOT9, CNP, CNPY2, CNPY3, COA6, COA7, COASY, COG3, COG7, COLGALT1, COMMD3-BMI1, COPA, COPB1, COPG1, COPS4, COPZ1, COQ5, COQ8A, CORO1A, CORO1C, COX17, COX19, COX4I1, COX5B, COX6B1, CPD, CPEB4, CPM, CPNE1, CPNE3, CPOX, CPSF2, CPSF3, CPSF6, CPSF7, CREBBP, CREBZF, CRKL, CRYZ, CS, CSDE1, CSE1L, CSK, CSNK1D, CSNK2A1, CSNK2A2, CSNK2B, CSRP1, CST3, CST4, CST7, CSTA, CSTB, CSTF1, CSTF2, CTBP1, CTDP1, CTDSPL2, CTNNA1, CTNNBL1, CTNND1, CTPS1, CTR9, CTSA, CTSB, CTSS, CTSZ, CUL3, CUL4A, CUL4B, CUX1, CYB5B, CYC1, CYCS, CYRIB, CYTH1, DACH1, DARS1, DAZAP1, DBI, DBN1, DBNL, DBR1, DCAF1, DCAF13, DCAF5, DCAF7, DCD, DCP1A, DCTN1, DDB1, DDI2, DDX1, DDX10, DDX17, DDX18, DDX19A, DDX20, DDX21, DDX23, DDX24, DDX27, DDX31, DDX39A, DDX39B, DDX3X, DDX3Y, DDX41, DDX46, DDX47, DDX49, DDX50, DDX54, DDX56, DDX6, DDX60, DECR1, DEF6, DEGS1, DERA, DERPC, DHRS7, DHX15, DHX29, DHX30, DHX36, DHX9, DIABLO, DIAPH2, DIAPH3, DIDO1, DIP2B, DIS3, DKC1, DLD, DLGAP4, DLST, DMAP1, DNAJA1, DNAJA2, DNAJA3, DNAJB1, DNAJB11, DNAJB12, DNAJB2, DNAJB6, DNAJB9, DNAJC1, DNAJC10, DNAJC13, DNAJC2, DNAJC21, DNAJC3, DNAJC8, DNAJC9, DNM1L, DNM2, DNMT1, DOCK11, DOCK2, DOCK8, DPM1, DPP7, DRG1, DSC1, DSG1, DSN1, DSP, DSTN, DTX3L, DTYMK, DUSP3, DUT, DYNC1H1, DYNC1I2, DYNC1LI1, DYNC1LI2, DYNLL1, DYNLRB1, E4F1, EBNA1BP2, ECD, ECH1, ECHDC1, ECI1, EDC3, EDRF1, EEA1, EED, EEF1A1, EEF1B2, EEF1D, EEF1G, EEF2, EFHD2, EFL1, EGLN1, EHBP1L1, EHD1, EHD4, EHMT1, EIF1AX, EIF2AK2, EIF2B1, EIF2S1, EIF2S2, EIF2S3, EIF3A, EIF3B, EIF3C, EIF3D, EIF3E, EIF3F, EIF3G, EIF3I, EIF3J, EIF3K, EIF4A1, EIF4A2, EIF4A3, EIF4B, EIF4E, EIF4EBP2, EIF4G1, EIF4G2, EIF4H, EIF5, EIF5A, EIF6, ELAVL1, ELF1, ELF2, ELL, ELMO1, ELMO2, ELOB, ELOC, ELP1, EMC1, EMD, EML4, ENO1, ENO2, ENSA, EOMES, EP300, EPHA4, EPN1, EPS15, EPS15L1, EPSTI1, ERAP1, ERAP2, ERGIC2, ERH, ERLEC1, ERMP1, ERO1A, ERP29, ERP44, ESD, ESF1, ESS2, ESYT2, ETF1, ETFA, ETFB, ETS1, EVL, EXOC4, EXOSC1, EXOSC7, EZR, FABP5, FADS2, FAF2, FAM114A2, FAM120A, FAM32A, FAM3C, FAM50A, FAR1, FARSA, FARSB, FASTKD2, FBL, FBN2, FBXO28, FBXO30, FBXW11, FDFT1, FDPS, FEN1, FERMT3, FGD3, FKBP11, FKBP1A, FKBP2, FKBP3, FKBP4, FKBP5, FKBP8, FLI1, FLNA, FMNL1, FNBP1, FNDC3A, FOSL2, FOXO1, FOXO3, FOXP4, FRG1, FTH1, FTSJ3, FUBP1, FUBP3, FUNDC2, FUS, FXR1, FXR2, FYTTD1, G3BP1, G3BP2, G6PD, GABPA, GAK, GALNT1, GALNT2, GANAB, GAPDH, GAPVD1, GART, GATAD2A, GATAD2B, GBP1, GBP2, GBP4, GBP5, GCC1, GCN1, GCOM1, GDI1, GDI2, GEMIN4, GFAP, GFM1, GFPT1, GFUS, GGCT, GGH, GID8, GIGYF2, GIMAP1-GIMAP5, GIMAP4, GIMAP6, GIMAP7, GIT2, GLIPR2, GLO1, GLOD4, GLRX3, GLS, GLUD1, GLUL, GMEB2, GMFG, GMIP, GMPPA, GMPPB, GMPS, GNA13, GNAI2, GNAI3, GNAS, GNB1, GNB2, GNL1, GNL3, GNPDA1, GNS, GOLGA3, GOLGA5, GOLGB1, GOLM2, GOLPH3, GOLPH3L, GORASP2, GOT2, GPKOW, GPR183, GPS1, GPX4, GRAP2, GRB2, GRHPR, GRK2, GRN, GRPEL1, GRSF1, GSK3B, GSKIP, GSPT1, GSR, GSTK1, GSTM3, GSTO1, GSTP1, GTF2B, GTF2F2, GTF2I, GTF3C1, GTF3C2, GTF3C3, GTPBP1, GTPBP4, GTSF1, GXYLT1, GZMK, H1-0, H1-10, H1-2, H1-5, H2AC4, H2AZ1, H2BC17, H3-7, H4C1, HACD3, HACL2, HADHA, HADHB, HAGH, HARS1, HAT1, HBB, HCCS, HCLS1, HDAC1, HDAC2, HDGF, HDGFL2, HDHD5, HDLBP, HEBP1, HEBP2, HELB, HELZ2, HEXB, HEXIM1, HFE, HGS, HIBCH, HINT1, HIP1, HK2, HLA-A, HLA-B, HLA-C, HLA-DRB5, HLA-E, HMG20A, HMGB1, HMGB2, HMGB3, HMGCS1, HMOX2, HNRNPA0, HNRNPA1, HNRNPA2B1, HNRNPA3, HNRNPAB, HNRNPD, HNRNPDL, HNRNPF, HNRNPH1, HNRNPH2, HNRNPH3, HNRNPK, HNRNPL, HNRNPM, HNRNPR, HNRNPU, HNRNPUL1, HNRNPUL2, HOOK3, HP1BP3, HPCAL1, HPRT1, HSD17B10, HSD17B12, HSD17B4, HSP90AA1, HSP90AB1, HSP90B1, HSPA4, HSPA5, HSPA6, HSPA8, HSPA9, HSPB1, HSPBP1, HSPD1, HSPE1, HSPE1-MOB4, HSPH1, HTATSF1, HUWE1, IARS1, IARS2, ICAM1, IDH1, IDH2, IDH3A, IER3IP1, IFI16, IFI44, IFI44L, IFIH1, IFIT1, IFIT2, IFIT3, IFIT5, IGBP1, IGF2BP1, IGF2BP2, IGF2R, IK, IKZF1, IKZF3, IL16, IL4I1, ILF2, ILF3, ILK, IMP3, IMPA1, IMPACT, IMPDH2, INPP5D, INSR, IPO7, IPO8, IPO9, IQGAP1, IREB2, IRF2BP1, IRF2BP2, IRF4, IRF9, IRS2, ISG15, ISG20L2, IST1, ISY1, ITGB2, JAK1, JAML, JCHAIN, JOSD1, JUNB, JUND, JUP, KARS1, KCMF1, KCTD10, KCTD5, KDM2A, KDM3A, KDM3B, KDM4A, KGD4, KHDRBS1, KHSRP, KIAA2013, KIF11, KIF21A, KIF2A, KIF2C, KIF4A, KIF5B, KIFC1, KLC2, KPNA1, KPNA2, KPNA3, KPNA4, KPNA6, KPNB1, KPRP, KRAS, KRI1, KRR1, KRT1, KRT13, KRT19, KRT31, KRT78, KRT80, KRT9, KTI12, KTN1, KYNU, LACTB, LAMC1, LANCL1, LAP3, LARP1, LARP4, LARP4B, LASP1, LAT2, LBR, LCK, LCN1, LCP1, LCP2, LDHA, LDHB, LDLR, LEMD3, LETM1, LGALS1, LGALS3, LGALS7, LGALS8, LGALS9, LIG1, LIMD1, LIMS1, LMAN2L, LMNA, LMNB2, LNPEP, LOC102724594, LONP1, LONP2, LPCAT1, LPCAT2, LPXN, LRPAP1, LRPPRC, LRRC41, LRRC47, LRRFIP1, LSG1, LSM3, LSP1, LTF, LUC7L, LUC7L2, LUC7L3, LUZP1, LY75, LYN, LYZ, M6PR, MACF1, MACO1, MACROH2A1, MAEA, MAGOHB, MAGT1, MAK16, MAML1, MAN2B1, MANF, MAP1S, MAP2K1, MAP2K2, MAP2K3, MAP3K7, MAP4K4, MAPK1, MAPK14, MAPKAPK2, MAPRE1, MAPRE2, MARCHF5, MARK3, MARS1, MAT2A, MAT2B, MBD2, MBNL1, MBOAT7, MCCC2, MCM2, MCM3, MCM5, MCM6, MCMBP, MCTS1, MDH1, MDH2, ME1, ME2, MEAF6, MECP2, MEF2D, MESD, METAP2, METTL13, METTL16, MFAP1, MFF, MGAT1, MIA3, MICAL1, MIDEAS, MIER3, MIF, MKI67, MKRN1, MLEC, MLLT1, MMUT, MNDA, MOB3A, MORC3, MORF4L2, MOV10, MPO, MRC2, MRM3, MRPL44, MRPL46, MRPS7, MRTO4, MSI2, MSMO1, MSN, MTA2, MTFR1L, MTG2, MTHFD1L, MTHFD2, MTM1, MTMR12, MTMR2, MTMR3, MTMR6, MTPN, MVP, MX1, MX2, MYBBP1A, MYD88, MYDGF, MYH9, MYL12A, MYL6, MYO18A, MYO1F, MYO6, N4BP1, NAA15, NAA30, NAA50, NAB2, NACA, NAF1, NAMPT, NANS, NAPA, NARS1, NASP, NAT10, NCAPG2, NCBP1, NCBP2, NCBP3, NCCRP1, NCK1, NCKAP1L, NCKAP5L, NCOA3, NCOA5, NDRG1, NDUFA10, NDUFA9, NDUFS2, NDUFS5, NDUFS7, NDUFV1, NDUFV2, NEDD8-MDP1, NEK6, NEK7, NEK9, NELFE, NEMF, NEU1, NF2, NFATC2, NFKB1, NFKB2, NFKBIB, NFS1, NFX1, NHERF1, NHLRC2, NIBAN1, NIFK, NIT1, NKRF, NME1, NOB1, NOMO1, NOMO2, NONO, NOP14, NOP2, NOP56, NOP58, NOSIP, NPEPPS, NPLOC4, NPM1, NQO1, NR3C1, NR4A2, NR4A3, NRBP1, NRDC, NRGN, NSA2, NSF, NSRP1, NSUN2, NTMT1, NUB1, NUCB1, NUCLEOLIN, NUDC, NUDCD1, NUDCD2, NUDCD3, NUDT21, NUDT3, NUFIP2, NUMA1, NUMB, NUP107, NUP153, NUP205, NUP214, NUP50, NUP54, NUP62, NUP98, NUSAP1, NVL, OAS2, OAS3, OASL, OCIAD1, OGA, OGFR, OGT, OLA1, OPTN, ORC3, ORMDL2, OS9, OSBP, OSBPL11, OSBPL3, OSBPL8, OSTF1, OTUB1, OTUD4, OTUD5, OTUD6B, OTULIN, OXA1L, OXSR1, P3H1, P4HA1, P4HA2, P4HB, PA2G4, PABPC4, PABPN1, PACSIN2, PAF1, PAFAH1B1, PAG1, PAICS, PAIP1, PAK2, PARK7, PARP1, PARP14, PARP4, PARP9, PARVG, PBXIP1, PCBP1, PCID2, PCM1, PCMT1, PCNA, PCNP, PCYOX1, PCYT1A, PDAP1, PDCD10, PDCD4, PDCD6, PDCD6IP, PDCL3, PDE12, PDE4DIP, PDHA1, PDIA3, PDIA4, PDIA5, PDIA6, PDLIM1, PDP1, PDS5A, PDS5B, PDXDC1, PEBP1, PEDS1-UBE2V1, PEF1, PEPD, PES1, PEX11B, PEX19, PFDN2, PFDN4, PFDN5, PFDN6, PFKL, PFKP, PFN1, PGAM1, PGD, PGK1, PGM2, PGRMC1, PGRMC2, PHACTR2, PHAX, PHB2, PHF14, PHF3, PHF6, PHGDH, PHPT1, PIAS1, PICALM, PIK3AP1, PIK3CD, PIK3R1, PIK3R4, PIKFYVE, PIN1, PINX1, PIP4K2A, PIP4K2B, PITHD1, PITPNB, PITRM1, PKM, PKN1, PKP1, PLA2G15, PLAA, PLAUR, PLBD2, PLD3, PLEC, PLEK, PLEKHA1, PLEKHO2, PLIN2, PLIN3, PLK1, PLOD1, PLOD3, PLPBP, PLRG1, PLXNB2, PML, PMPCB, PNN, PNO1, PNP, POF1B, POGZ, POLDIP2, POLR1F, POLR2A, POLR2B, POLR2E, POLR2H, POLR2I, POLR3F, POM121C, POR, PPA1, PPAT, PPCS, PPIA, PPIB, PPID, PPIE, PPIF, PPIG, PPIH, PPIL1, PPM1A, PPM1B, PPM1G, PPP1CA, PPP1CB, PPP1CC, PPP1R10, PPP1R12A, PPP1R16B, PPP1R2, PPP1R7, PPP1R8, PPP1R9B, PPP2CB, PPP2R1A, PPP2R2A, PPP2R5E, PPP3CA, PPP4R1, PPP4R2, PPP4R3A, PPP6C, PPP6R3, PRC1, PRCC, PRDX1, PRDX2, PRDX3, PRDX6, PREB, PREPL, PREX1, PRKAA1, PRKACA, PRKAR1A, PRKAR2A, PRKCD, PRKCH, PRKDC, PRKRA, PRMT1, PRMT5, PRNP, PROS1, PRP4K, PRPF18, PRPF19, PRPF3, PRPF31, PRPF38A, PRPF38B, PRPF4, PRPF40A, PRPF6, PRPF8, PRPS1, PRRC1, PRRC2C, PRSS12, PRSS2, PSAT1, PSIP1, PSMA1, PSMA2, PSMA3, PSMA5, PSMA6, PSMA7, PSMB1, PSMB10, PSMB2, PSMB3, PSMB4, PSMB5, PSMB8, PSMB9, PSMC1, PSMC2, PSMC5, PSMC6, PSMD10, PSMD11, PSMD12, PSMD13, PSMD3, PSMD4, PSMD6, PSMD9, PSME1, PSME2, PSME3, PSME3IP1, PSMG1, PSPC1, PTBP1, PTBP3, PTGR1, PTK2B, PTPN1, PTPN11, PTPN12, PTPN22, PTPN23, PTPN6, PTPRC, PTRH2, PUF60, PUM1, PURB, PUS1, PUS7L, PWP2, PYCARD, PYCR2, PYGL, PYM1, QARS1, QKI, QPRT, QRICH1, QSOX2, RAB10, RAB11FIP1, RAB14, RAB18, RAB1A, RAB1B, RAB20, RAB21, RAB27A, RAB2A, RAB2B, RAB33B, RAB35, RAB3GAP2, RAB5A, RAB5B, RAB5C, RAB6A, RAB7A, RAB8A, RAB8B, RAB9A, RABGEF1, RAC1, RAC2, RACGAP1, RACK1, RAD21, RAD23B, RAE1, RAF1, RALBP1, RALY, RAN, RANBP1, RANBP10, RANBP2, RANBP3, RANBP9, RANGAP1, RAP1A, RAP1B, RAP1GDS1, RAPGEF6, RARS1, RASA3, RASAL3, RASSF2, RASSF5, RBBP4, RBBP5, RBBP7, RBM10, RBM12, RBM14, RBM15, RBM17, RBM22, RBM25, RBM26, RBM27, RBM28, RBM3, RBM39, RBM4, RBM4B, RBM5, RBM8A, RBMX, RBPJ, RCC1, RCC2, RCHY1, RCN1, RCSD1, RDH11, RDX, REEP5, REL, RELA, RELB, RER1, RESF1, RETREG3, RFC1, RFC3, RGCC, RGS10, RGS3, RHEB, RHOA, RHOG, RHOH, RHOT1, RIC1, RIC8A, RIF1, RIGI, RING1, RIOK1, RIPK1, RIPOR2, RLF, RLIM, RNASE2, RNASEH2C, RNASEL, RNASET2, RNF2, RNF20, RNF213, RNF214, RNF40, RNF7, RNGTT, RNMT, RO60, ROMO1, RORC, RPA1, RPAP3, RPL10A, RPL12, RPL13, RPL13A, RPL14, RPL15, RPL17, RPL18A, RPL19, RPL21, RPL23, RPL24, RPL26, RPL27, RPL3, RPL30, RPL31, RPL32, RPL36, RPL36A, RPL4, RPL6, RPL7, RPL7A, RPL7L1, RPL8, RPLP0, RPLP2, RPN2, RPRD1B, RPS10, RPS11, RPS12, RPS14, RPS16, RPS18, RPS19, RPS2, RPS20, RPS21, RPS25, RPS26, RPS27A, RPS28, RPS3, RPS3A, RPS4X, RPS6, RPS6KA3, RPS6KB1, RPS8, RPSA, RPTOR, RRBP1, RREB1, RRP12, RRP1B, RRS1, RSF1, RSL1D1, RSL24D1, RTCB, RTF2, RTN3, RTN4, RTRAF, RUFY1, RUNX1, RUNX3, RUVBL2, RXRB, RYBP, S100A11, S100A4, S100A7, S100A8, S100A9, S100P, SAAL1, SAE1, SAFB, SAFB2, SAMHD1, SAMSN1, SAR1A, SAR1B, SART1, SATB1, SBDS, SBNO1, SBSN, SCAF1, SCAF4, SCAF8, SCAMP2, SCAMP3, SCP2, SCRIB, SCRN1, SCYL2, SDAD1, SDCBP, SDF2, SDF2L1, SDHA, SDHB, SEC13, SEC16A, SEC22B, SEC23A, SEC23IP, SEC24A, SEC24B, SEC24C, SEC61A1, SEC61B, SEC62, SEL1L, SENP1, SEPTIN1, SEPTIN11, SEPTIN2, SEPTIN6, SEPTIN7, SEPTIN9, SERBP1, SERPINB1, SERPINB12, SERPINB6, SERPINB9, SERPING1, SET, SF1, SF3A1, SF3A3, SF3B1, SF3B2, SF3B3, SF3B4, SF3B5, SF3B6, SFPQ, SFT2D2, SFXN1, SGTA, SH2D2A, SH3BGRL, SH3BGRL3, SH3BP5L, SH3GL1, SH3GLB1, SHKBP1, SHMT2, SIK3, SIN3A, SKP1, SLAIN2, SLC16A1, SLC16A3, SLC1A5, SLC25A1, SLC25A3, SLC25A5, SLC2A1, SLC30A7, SLC35E1, SLC38A2, SLC39A7, SLC3A2, SLC7A5, SLFN5, SLK, SLTM, SLU7, SMAD4, SMAP1, SMAP2, SMARCA2, SMARCA5, SMARCC1, SMARCC2, SMARCD2, SMARCE1, SMC1A, SMC2, SMC3, SMC4, SMCHD1, SMG8, SMN2, SMNDC1, SMPD4, SMU1, SNAP23, SNAP29, SND1, SNF8, SNRNP40, SNRNP70, SNRPB, SNRPB2, SNRPC, SNRPD1, SNRPD2, SNRPD3, SNRPE, SNRPF, SNTB1, SNU13, SNW1, SNX1, SNX12, SNX2, SNX27, SNX5, SNX9, SOD2, SON, SP100, SP110, SPAG5, SPAG9, SPARC, SPATS2, SPCS3, SPEN, SPOCK2, SPTLC1, SPTLC2, SPTY2D1, SQOR, SQSTM1, SRA1, SREK1, SRI, SRM, SRP14, SRP19, SRP54, SRP68, SRP72, SRP9, SRPK1, SRPK2, SRPRA, SRPRB, SRRM2, SRRT, SRSF1, SRSF10, SRSF2, SRSF3, SRSF5, SRSF9, SSB, SSBP1, SSR1, SSR3, SSR4, SSRP1, SSU72, ST13, STAG1, STAG2, STAM, STAM2, STAMBP, STARD7, STAT1, STAT3, STAT4, STAT5B, STAT6, STAU1, STAU2, STIM1, STIP1, STK10, STK17B, STK24, STK26, STK3, STK38, STK4, STMN1, STOML2, STRAP, STRBP, STRN, STT3A, STX11, STX5, STX6, STX8, STXBP2, STXBP3, SUB1, SUCLA2, SUCLG1, SUCLG2, SUGP1, SUGP2, SUGT1, SUMO1, SUMO2, SUN1, SUN2, SUPT16H, SUPT5H, SUPT6H, SYAP1, SYF2, SYNCRIP, SYNRG, SYTL2, SYVN1, TAB2, TACC1, TAF7, TAGAP, TAGLN2, TALDO1, TANK, TAOK3, TAP1, TAP2, TAPBP, TARDBP, TARS1, TAX1BP1, TBC1D15, TBC1D2B, TBCB, TBCE, TBK1, TBL1XR1, TBL2, TBX21, TBXAS1, TCEA1, TCERG1, TCF25, TCP1, TECR, TERF2, TERF2IP, TES, TFAM, TFCP2, TFG, TFIP11, TFRC, TGFB1, TGM1, TGM3, THOC1, THOC2, THOC3, THRAP3, THUMPD1, THUMPD3, TIA1, TIAL1, TIFA, TIGAR, TIMM13, TIMM23, TIMM44, TIMM9, TIPRL, TK1, TKT, TKTL1, TLE3, TM9SF2, TM9SF3, TM9SF4, TMBIM6, TMED10, TMED2, TMED3, TMED4, TMED7-TICAM2, TMED9, TMEM109, TMEM214, TMEM43, TMF1, TMPO, TMSB4X, TMX1, TMX2, TMX3, TNFAIP2, TNFAIP3, TNFAIP8, TNIP1, TNPO1, TNPO2, TNRC6B, TNS3, TOMM20, TOMM22, TOMM34, TOMM40, TOMM70, TOP1, TOP2A, TOR1A, TOR1AIP1, TP53BP1, TPD52L2, TPI1, TPM3, TPM4, TPP1, TPP2, TPR, TRA2A, TRA2B, TRAF3IP3, TRAF6, TRAFD1, TRAM1, TRANK1, TRAP1, TRIM11, TRIM13, TRIM21, TRIM22, TRIM25, TRIM26, TRIM28, TRIM38, TRIM56, TRIP11, TRIP12, TRIP4, TRIP6, TRIR, TRMT1, TRMT10C, TRMT112, TRMT1L, TRMT2A, TRUB1, TSC22D2, TSFM, TSG101, TSLIG3B, TSNAX, TSPYL1, TTC1, TTC39C, TTC4, TTK, TUBA4A, TUBB, TUBB2A, TUBB4B, TUBGCP2, TUBGCP3, TUT1, TUT7, TWF1, TWF2, TXLNA, TXN, TXNDC12, TXNDC5, TXNIP, TXNL1, TXNL4A, TXNRD1, TYMS, UBA1, UBA2, UBA3, UBA6, UBAP2, UBAP2L, UBE2I, UBE2K, UBE2L6, UBE2M, UBE2N, UBE2O, UBE2Q1, UBE2R2, UBE2S, UBE2V2, UBE3A, UBE4A, UBE4B, UBL5, UBP1, UBQLN1, UBQLN2, UBQLN4, UBR4, UBR5, UBTF, UBXN1, UBXN4, UBXN7, UCHL5, UFC1, UFD1, UFL1, UGDH, UGP2, UHRF2, UNC45A, UPF1, UPF2, UPF3B, UQCR10, UQCRB, UQCRC1, UQCRC2, URGCP, USO1, USP10, USP14, USP19, USP39, USP4, USP47, USP5, USP7, USP9X, UTP14A, UTP18, UTP4, UTP6, UTRN, VAMP8, VAPA, VAPB, VARS1, VASP, VAT1, VBP1, VCL, VCP, VCPIP1, VDAC1, VDAC2, VIM, VIRMA, VPS18, VPS26A, VPS26B, VPS28, VPS29, VPS39, VPS41, VPS4B, VTA1, VTI1A, VTI1B, WAC, WAPL, WAS, WASF2, WBP2, WDFY1, WDR1, WDR12, WDR33, WDR46, WDR48, WDR74, WDR82, WDR89, WNK1, WTAP, WWP2, XAB2, XAF1, XRCC5, XRCC6, XRN1, XRN2, YARS1, YBX1, YKT6, YLPM1, YTHDC1, YTHDF1, YTHDF2, YWHAB, YWHAG, YWHAH, YWHAQ, YWHAZ, YY1, YY1AP1, ZAP70, ZBTB1, ZBTB7A, ZC3H11A, ZC3H13, ZC3H15, ZC3H4, ZC3H7B, ZC3HAV1, ZC3HAV1L, ZC3HC1, ZCCHC3, ZCCHC8, ZFAND5, ZFP36L1, ZFR, ZFX, ZGPAT, ZHX2, ZMAT2, ZMPSTE24, ZMYM2, ZMYM3, ZNF106, ZNF148, ZNF207, ZNF217, ZNF22, ZNF384, ZNF460, ZNF593, ZNF629, ZNF644, ZNF654, ZNF687, ZNF787, ZNFX1, ZRANB2, ZYX
